Paper: PMC6137293
Gene lists read by software from the paper's tables and supplementary files (Rummagene). Names were converted to human gene symbols, whatever the organism studied; row order is not kept.

Column: Table_1.XLSX-AD-Gene
Caption: Supplementary Table **S1**  Gene-based testing results for the GWAS datasets of AD and IS  Click here for additional data file
Genes (1617): AARS1 ABCA1 ABCA5 ABCA7 ABCB9 ABCF1 ABCG8 ABHD11 ABHD15 ABI3 ABITRAM ABLIM3 ABRACL ACBD3 ACE ACMSD ACP1 ACP7 ACRBP ACTB ACTR5 ADAM10 ADAM8 ADAMTS14 ADAMTSL3 ADAMTSL5 ADAP1 ADCY10 ADCY5 ADGRB1 ADGRB2 ADH1A ADH1B ADH4 ADHFE1 ADSS1 ADSS2 AFG1L AGBL2 AGBL4 AHRR AIP AKAP10 AKAP13 AKAP6 AKAP9 AKT2 AKT3 ALDH1B1 ALDH4A1 ALDOA ALKAL2 ALOX15B ALPK3 ALPL AMHR2 AMOTL1 ANAPC1 ANAPC10 ANKH ANKHD1 ANKHD1-EIF4EBP3 ANKIB1 ANKRD13B ANKRD22 ANKRD31 ANKRD33 ANKRD39 ANKRD40 ANKRD54 AP1G1 AP1S1 AP2A2 AP4M1 APBB3 APH1B APOBEC4 APOC1 APOC2 APOC4 APOE APP APPL1 AQP12A ARAP3 ARB2A AREL1 ARF5 ARFIP2 ARHGAP1 ARHGAP11A ARHGAP17 ARHGAP44 ARHGAP45 ARHGDIB ARHGEF37 ARID3A ARL14 ARL6IP4 ARMC3 ARMC7 ARMC9 ARPC1A ARPC1B ARPC5 ARPP19 ARPP21 ART3 ASB14 ASB5 ASCL3 ASPHD1 ASPM ATAT1 ATF5 ATG2A ATG2B ATOSA ATP5PD ATP6V1A ATP6V1G2 ATP8B2 ATP8B4 AUH AVL9 AVPR1B AXIN1 AZGP1 B4GALT7 BACE1 BACE2 BAG6 BAMBI BBIP1 BBS2 BBX BCAM BCKDK BCL3 BCL7C BCL9L BEND5 BFSP1 BHLHE40 BIN1 BLOC1S2 BLOC1S3 BMERB1 BMPR2 BPHL BRD1 BRMS1L BROX BTBD16 BTBD19 BTNL2 BUD31 C17orf107 C19orf47 C19orf73 C1QTNF1 C1QTNF4 C1QTNF9B C1RL C1S C1orf141 C20orf202 C5orf15 C6orf132 C6orf136 C6orf52 C8orf33 C8orf88 CABP2 CABYR CADPS2 CALCRL CALM2 CALM3 CALML4 CAMTA2 CANX CAPZB CARF CARTPT CASC3 CASKIN1 CASS4 CAT CATSPER4 CAVIN1 CBLC CBX2 CBX3 CBX5 CCDC112 CCDC149 CCDC158 CCDC6 CCDC66 CCDC83 CCDC85A CCDC9 CCNE2 CCNO CCNP CCNT1 CCNY CCNYL1 CCT2 CCT6B CD14 CD2AP CD300LD CD302 CD33 CD38 CD46 CD7 CD8B CDADC1 CDH10 CDHR2 CDK2AP1 CDK5R1 CDKL1 CDKN1B CDR2L CEACAM16 CEACAM19 CEACAM20 CEBPE CEBPZ CEL CELF1 CELF3 CENPC CENPO CENPQ CEP57 CEP72 CERK CERT1 CES1 CFAP221 CFAP251 CFAP276 CFAP298 CFAP299 CHAD CHADL CHCHD7 CHD4 CHID1 CHMP4B CHMP4C CHORDC1 CHRD CHRDL2 CHRNA2 CHRNA3 CHRNA5 CHRNA9 CHRNE CHST15 CHST4 CHST6 CIAO2A CISD1 CITED2 CKAP2 CKB CKM CLASRP CLDN20 CLDN7 CLEC16A CLEC18A CLEC2L CLIC1 CLIC6 CLK4 CLN6 CLPS CLPTM1 CLPTM1L CLU CLVS2 CMBL CMPK1 CMTM7 CNGB1 CNMD CNN2 CNNM3 CNPY4 CNTLN COL23A1 COL24A1 COL6A2 COPRS CORO1B CORO6 COX7A2L COX8A CPEB1 CPM CPNE3 CR1 CR1L CR2 CREB3L3 CREB5 CREG1 CREM CRHR1 CRISP1 CRMP1 CRNKL1 CRTC3 CRX CRY2 CRYBB3 CRYBG2 CSAD CSF2RB CSNK1D CSNK1G1 CSNK2B CST11 CST9 CTCFL CTDNEP1 CTF1 CUL1 CUL2 CUX1 CUX2 CXCL10 CXCL11 CXCL9 CXCR5 CYB561 CYP4A22 CYP4X1 CYP4Z1 CYP51A1 CYSTM1 CYTH1 DACT3 DAGLB DDX19A DDX19B DDX25 DDX39A DDX39B DDX41 DECR1 DECR2 DEPDC1B DERL3 DEXI DGKQ DHODH DHX16 DIO1 DIRAS2 DIRAS3 DIS3L2 DKK1 DKK3 DLEU7 DLST DLX2 DMP1 DMPK DMRTA1 DMRTB1 DMWD DNAH3 DNAJC18 DNAJC22 DND1 DNHD1 DNTT DOC2A DOCK5 DOCK7 DOK3 DPPA2 DRD3 DSEL DTNB DTWD1 DTWD2 DTX1 DUSP10 DYDC1 DYDC2 DYNLT4 DYRK3 DYRK4 E2F8 EARS2 ECH1 ECHS1 ECSCR EDNRA EEA1 EFCAB12 EFCAB3 EFCAB5 EGFR EGR1 EIF1B EIF4E EIF4E3 EIF4EBP3 EIF4G3 ELAVL4 ELF5 ELL ELMO2 ELOC ELP5 EML2 EML4 EML5 EML6 ENGASE ENO3 EP300 EPC1 EPHA1 EPPIN EPPIN-WFDC6 ERCC2 ERCC6L2 ERICH1 ESCO2 ESPL1 ESRP1 ESRRB ETF1 ETV4 EVI2B EVX2 EXOC3L2 EXOSC7 EXTL3 EYS FADD FAM114A1 FAM135A FAM171A2 FAM193B FAM220A FAM222A FAM89B FAM8A1 FBRSL1 FBXL16 FBXL18 FBXL19 FBXO11 FBXO36 FBXO46 FBXO47 FCER1G FCF1 FCSK FEM1C FERMT2 FHIP1A FIG4 FKBP7 FKBP8 FKBP9 FKTN FLG2 FLRT2 FLVCR1 FMNL1 FNBP4 FNDC1 FNDC8 FOSB FOXA3 FOXO3 FPR1 FSCN3 FSD1L FSIP2 FST FSTL1 FUS FZD5 G0S2 G6PC1 GAB2 GABPB1 GABRR2 GAL3ST4 GALNT10 GALNT8 GALR3 GAPDH GBP5 GBP6 GCAT GCNT2 GCNT4 GDF15 GEMIN7 GGT7 GIPR GIT1 GKN1 GLIS3 GLP2R GLT8D2 GLYATL2 GLYATL3 GLYR1 GMFG GNAT3 GNB4 GNG2 GNGT2 GNPNAT1 GNRHR GNS GP1BA GP6 GPATCH11 GPATCH8 GPC2 GPHB5 GPNMB GPR132 GPR137B GPR162 GPR176 GPR87 GPSM3 GRHPR GRIA1 GRID2 GRIN3B GRN GTF2H1 GTF3C5 GUCA1A GUCA1B GUCY2C H1-0 H2AC4 H4C7 H4C8 HAAO HARS1 HARS2 HAS1 HAS3 HBEGF HBZ HCAR3 HCFC2 HDGF HECTD4 HFM1 HHEX HIC2 HIRA HIVEP1 HLA-C HLA-DOB HLA-DQA1 HLA-DQB1 HLA-DRA HLA-DRB1 HLA-DRB5 HLA-E HLX HMGB1 HMHB1 HNRNPA1L2 HNRNPA2B1 HNRNPL HNRNPUL1 HOXB1 HOXD1 HOXD3 HOXD4 HPS5 HSD3B7 HSF5 HSPA1A HSPA1B HSPA4 HSPA9 HTR2A HTR3C HYDIN IAPP ICA1 ICA1L ICAM3 ICOS IDH3B IFI6 IFITM10 IFNA13 IFNA17 IFNA5 IFNA8 IFNE IFNL1 IGF2BP3 IGSF10 IGSF23 IK IL10 IL15 IL15RA IL17C IL2RA IL34 IMPA1 IMPG2 INAFM1 INAVA INCA1 ING4 INHBC INHBE INO80D INPP5D INPP5K INSIG2 INSM2 INTS2 INTS8 INTS9 INVS IPMK IPO7 IQCE IQCK IQSEC3 ISG20L2 ISYNA1 ITGA1 ITGA2B ITGAE ITGAM ITGAX ITGB3 ITGB7 JPH1 KANSL1 KANSL1L KANSL2 KAT8 KBTBD2 KBTBD4 KCNA2 KCNA4 KCNG3 KCNIP1 KCNJ11 KCNJ14 KCNK17 KCTD16 KCTD2 KDM4E KHDC3L KIAA1143 KIAA1671 KIAA2013 KIF11 KIF15 KIF1C KIF21B KLC3 KLF10 KLF6 KLHDC9 KLHL25 KLHL38 KLHL7 KLHL9 KLK12 KLRC2 KLRC3 KLRC4 KLRC4-KLRK1 KNOP1 KPNB1 KRIT1 KRT14 KRT16 KRT17 KRT36 KRT9 L2HGDH L3MBTL2 LACTB LACTB2 LAIR2 LAMTOR4 LAPTM5 LASP1 LASP1NB LCN1 LCP1 LGALS1 LGALS4 LHFPL5 LIG3 LILRA1 LILRA2 LILRA5 LILRB1 LILRB2 LILRB4 LIMS1 LIN52 LIN7C LINS1 LIPG LIPN LMTK2 LPAR6 LRP1 LRRC10 LRRC52 LRRC8D LRRD1 LRRN2 LSM12 LSM5 LSR LTBP4 LTC4S LUC7L3 LY6G5B LY6G5C LY75 LY75-CD302 LYN LYPD2 LYPD5 MAD1L1 MADD MAFK MAGOHB MAML1 MAP3K10 MAP3K12 MAP6 MAPK8 MAPK8IP1 MAPRE2 MAPT MARK2 MARK3 MARK4 MAS1L MAT1A MATN3 MBD3 MBIP MBNL1 MCCD1 MCEE MED12L MED13 MEF2C MEGF10 METTL14 MEX3D MFF MFSD2A MGAT4B MGST3 MICAL1 MIER1 MINAR2 MINDY2 MINK1 MIP MIPEP MLNR MLPH MME MMP26 MMUT MNAT1 MOGAT3 MPHOSPH9 MPO MRNIP MRPL40 MRPL43 MRPL58 MRPS10 MRPS18B MS4A2 MS4A3 MS4A4A MS4A6A MS4A6E MSH5 MSL1 MT1M MTA1 MTCH2 MTERF3 MTMR11 MTMR4 MTR MTRF1L MTRFR MTSS2 MUC21 MUC22 MUC6 MUCL1 MVB12B MYBPC3 MYCBPAP MYCL MYL1 MYO1B MYO9B MYT1L N4BP1 NAA20 NAA40 NAA50 NAAA NAGS NANOS2 NAP1L5 NARS2 NAT9 NCOA1 NCOA6 NCS1 NDUFA2 NDUFAF6 NDUFAF7 NDUFB9 NDUFS3 NECAB1 NECTIN2 NEDD9 NEU2 NF1 NFE2L3 NFYC NGEF NHERF1 NIPAL1 NKPD1 NKTR NKX2-6 NLRP13 NLRP2 NLRP8 NMBR NME4 NME8 NOB1 NOP2 NOP56 NOP58 NOTCH2 NOTCH4 NPEPPS NPHS1 NR2E1 NR2F6 NRP1 NSF NSL1 NSRP1 NSUN6 NTM NTPCR NUCB2 NUDT14 NUDT15 NUDT21 NUDT8 NUP153 NUP160 NUP210 NUP50 NUP88 NVL NXPH4 NXT1 NYNRIN OAS1 OAS2 OAS3 OCIAD1 OGFOD1 OGFOD2 OMG OPA3 OPALIN OPN5 OPRPN OR10G7 OR10G9 OR10V1 OR1J1 OR2AE1 OR2AK2 OR2L13 OR2L2 OR2L3 OR2L8 OR2T8 OR4C13 OR51G2 OR51I2 OR5AK2 OR6K2 OR6T1 OR7G3 OR8B4 OR9G4 OSBP OSBPL1A OSTF1 OTUB1 OTUD4 OTUD7B OTULIN OVCH1 OXTR P2RY12 P2RY13 P2RY14 P4HA3 PABPC1 PAFAH1B2 PAMR1 PAPSS1 PARP16 PARVG PATL1 PBK PCDHA1 PCDHA10 PCDHA11 PCDHA12 PCDHA13 PCDHA2 PCDHA3 PCDHA4 PCDHA5 PCDHA6 PCDHA7 PCDHA8 PCDHA9 PCDHAC1 PCDHAC2 PCED1B PCLAF PCMTD1 PCNP PCOLCE2 PCSK4 PCSK5 PCSK9 PCTP PDCD4 PDE4B PDF PDIA4 PDIK1L PDPR PDS5A PDZK1 PDZK1IP1 PEBP1 PEG3 PELO PEPD PER1 PEX11A PF4V1 PFDN1 PFN1 PGCKA1 PGF PGGT1B PGLYRP1 PGM2L1 PHB1 PHF23 PHLPP2 PHOX2B PHYHIP PIAS1 PICALM PIGT PIK3C2A PINX1 PIP4K2A PIP4P2 PIP5K1C PITPNA PITPNM1 PITPNM2 PIWIL2 PIWIL4 PJVK PLA2G4E PLCB2 PLCG2 PLCH1 PLD2 PLEKHA1 PLEKHA6 PLEKHG7 PLEKHM1 PLK3 PMAIP1 PODXL POFUT4 POLK POLR2E POLR3D POLR3F POU2AF2 PPFIA3 PPIB PPL PPM1E PPM1N PPP1R10 PPP1R13L PPP1R37 PPP1R7 PPP2R5B PPP4C PRCC PREB PRICKLE2 PRKCB PRKD1 PRKD2 PRKD3 PRKRA PRLHR PRLR PROP1 PROX2 PRPF38A PRPF8 PRPH PRR13 PRR14 PRR27 PRRC2A PRSS36 PRSS53 PSMA3 PSMC3 PSMC6 PSMD9 PTCD1 PTCH1 PTEN PTK2B PTPMT1 PTPN12 PTPN21 PTPN6 PTRHD1 PTS PURA PVALEF PVR PVRIG PYDC1 PYY QPCT QPCTL QTRT1 R3HDM2 RAB11FIP3 RAB11FIP4 RAB3IL1 RAB40C RAB44 RAB6B RAB7A RAB8B RABEP1 RAC1 RAD21L1 RALB RAMP1 RANGAP1 RAPGEF2 RAPGEFL1 RAPSN RARB RARRES2 RASA3 RB1 RBM25 RBX1 RCBTB2 RCOR2 RDH13 REEP2 REEP6 RELB REPS1 RFC5 RFPL3 RFX4 RGL1 RGMA RGS16 RGS22 RGS4 RGS5 RGS9 RIC8B RILP RIMS3 RINL RIPK2 RMP64 RNASEH2B RNF103 RNF103-CHMP3 RNF114 RNF139 RNF214 RNF38 RNF43 RORA RPE RPL13 RPN1 RPP21 RPS6KB2 RPS6KL1 RRBP1 RSPH6A RSPO2 RTN2 RTN4RL2 RYR1 SAG SALL2 SAMTOR SAXO2 SCAF4 SCARB1 SCG2 SCGB3A2 SCIMP SCLY SCN4A SCTR SDAD1 SDHAF1 SDHB SEC11A SEC22A SEC23B SEC24B SECISBP2L SELENOM SELENOV SEMA4C SEMA4G SENP7 SEPTIN4 SERINC5 SERPINF1 SERPING1 SESN3 SETD1A SEZ6L2 SF3B4 SFXN1 SGMS2 SH2B3 SH2D4B SH3BGR SH3BP1 SH3YL1 SHH SHISA7 SHKBP1 SHOC2 SIGLECL1 SIPA1L1 SIPA1L3 SIRPB1 SIRT6 SIVA1 SIX5 SKA2 SLAMF7 SLC10A4 SLC10A5 SLC10A7 SLC11A1 SLC14A1 SLC16A14 SLC16A5 SLC20A2 SLC24A4 SLC25A48 SLC26A1 SLC29A4 SLC2A11 SLC2A14 SLC35A4 SLC35H1 SLC37A1 SLC38A6 SLC39A13 SLC4A4 SLC4A9 SLC52A1 SLC66A1 SLC6A12 SLC6A17 SLC6A4 SLC7A4 SLC7A8 SLC9A3 SLC9A8 SLCO6A1 SLF2 SLTM SMARCB1 SMIM19 SMIM20 SMIM26 SMIM31 SMIM45 SMOX SMPD2 SMTN SMYD3 SNED1 SNPH SNRPD2 SNX1 SNX19 SNX27 SNX29 SNX3 SOCS3 SOCS7 SOD1 SORL1 SOS2 SOSTDC1 SOX6 SP1 SPAAR SPACA1 SPACA3 SPAG7 SPATA2 SPATA45 SPATA7 SPI1 SPINDOC SPINK7 SPINK9 SPMIP11 SPPL2A SPPL2C SPR SPRR2E SPRY4 SPRYD4 SPSB2 SPTBN5 SPTLC3 SQSTM1 SRA1 SREBF2 SRPK1 SS18L2 SSBP1 SSBP2 SSBP4 SSC4D SSR1 ST13 ST3GAL1 ST3GAL2 ST6GALNAC1 STAC3 STAG3 STARD7 STBD1 STH STIL STING1 STK32B STRAP STRN4 STX1B STX3 STX4 STX6 STXBP3 STYX SUCLA2 SUDS3 SUGT1 SULT1C2 SULT1C3 SULT2A1 SUMO4 SUPT4H1 SUSD3 SUZ12 SVBP SYK SYMPK SYNE2 SYNPR SYPL1 SYT16 TAF6 TAFA2 TAGLN TANC2 TAOK3 TARBP2 TAS2R4 TAS2R41 TAS2R5 TASOR TATDN1 TATDN3 TBC1D13 TBC1D2 TBC1D7 TBC1D9 TBKBP1 TBPL2 TBX10 TBXA2R TC2N TCFL5 TEAD1 TEAD3 TEAD4 TERT TET2 TEX14 TFB1M TFPI THADA THAP3 THNSL2 THRA THSD1 TICAM2 TIMM10B TIPRL TLCD2 TLCD3B TLE4 TLL2 TM4SF20 TMCC1 TMCO6 TMED7 TMED7-TICAM2 TMED9 TMEM101 TMEM106B TMEM117 TMEM120B TMEM121 TMEM134 TMEM167B TMEM168 TMEM184A TMEM184C TMEM237 TMEM26 TMEM37 TMEM42 TMEM54 TMEM9B TMPO TMPRSS11A TMPRSS11B TMPRSS11F TMPRSS15 TMT1A TNFRSF11A TNIP2 TOMM40 TOP2A TP53I13 TP53INP1 TPBG TPI1 TRA2A TRAM1 TRAPPC14 TRAPPC6A TREM2 TREML2 TREML4 TRIAP1 TRIL TRIM3 TRIM36 TRIM37 TRIM39 TRIM39-RPP21 TRIM40 TRIM49B TRIM5 TRIM63 TRIM72 TRIOBP TRIP12 TRIT1 TRMT10C TRMT5 TRMT61A TROAP TRPC4 TRPM1 TRPM7 TRPS1 TSBP1 TSEN2 TSHZ2 TSPAN14 TSPAN4 TSPO2 TSPOAP1 TTC23L TTC8 TUBA1C TUBB2A TUBB2B TUBGCP2 TUBGCP5 TVP23C TVP23C-CDRT4 TXNDC16 TXNRD2 TYW2 UAP1 UBA6 UBD UBE2I UBE2L3 UBE3D UNC5CL UPK2 UQCRB USHBP1 USP1 USP10 USP24 USP3 USP35 USP5 USP50 USP6 UTP4 UTP6 VAC14 VAPA VAT1L VAV3 VCPKMT VILL VKORC1 VNN1 VPS13B VPS33A VPS36 VTA1 VWA7 WAC WASF3 WBP2NL WDFY2 WDR12 WDR5 WDR55 WDR77 WDR91 WEE2 WFDC10A WFDC10B WFDC11 WFDC13 WFDC2 WFDC6 WFDC9 WHRN WNT3 WWOX WWP2 WWTR1 XKR9 XPNPEP3 YDJC YLPM1 YPEL3 YPEL5 YTHDC1 YTHDC2 ZAR1L ZBTB24 ZBTB41 ZBTB47 ZBTB5 ZC3H12D ZC3H14 ZC3HAV1L ZDHHC3 ZFAND1 ZFP3 ZFP36L2 ZFP64 ZKSCAN1 ZKSCAN5 ZKSCAN7 ZMAT2 ZMIZ1 ZMYND11 ZNF114 ZNF121 ZNF175 ZNF19 ZNF221 ZNF232 ZNF236 ZNF254 ZNF280A ZNF283 ZNF296 ZNF3 ZNF316 ZNF331 ZNF366 ZNF385C ZNF404 ZNF426 ZNF430 ZNF431 ZNF45 ZNF502 ZNF543 ZNF547 ZNF559 ZNF560 ZNF57 ZNF577 ZNF582 ZNF583 ZNF592 ZNF593 ZNF595 ZNF596 ZNF610 ZNF622 ZNF638 ZNF646 ZNF652 ZNF667 ZNF668 ZNF710 ZNF714 ZNF718 ZNF735 ZNF736 ZNF737 ZNF740 ZNF778 ZNF786 ZNF799 ZNF804B ZNF816 ZNF816-ZNF321P ZNF830 ZNF852 ZNF853 ZNF90 ZNRD2 ZP4 ZSCAN21 ZSCAN5B ZWINT ZYX

Column: Table_1.XLSX-IS-Gene
Caption: Supplementary Table **S1**  Gene-based testing results for the GWAS datasets of AD and IS  Click here for additional data file
Genes (1062): A2ML1 AASS ABCG2 ABCG5 ABHD16A ABI3BP ABO ACAD10 ACAN ACSM5 ACTL7B ACTN3 ACTR8 ACTRT2 ADAMTSL1 ADARB1 ADAT3 ADCY6 AFM AHCTF1 AK3 AKAIN1 AKAP12 AKAP19 AKR1B15 ALDH2 ALG5 ALOX5AP ALS2 AMOTL1 AMPH ANKHD1 ANKHD1-EIF4EBP3 ANKK1 ANKRA2 ANKRD66 ANKZF1 ANLN ANXA1 APCDD1 APH1B APLP1 APOL2 APOLD1 APOM AQP8 ARF1 ARFRP1 ARHGAP24 ARHGAP5 ARHGDIB ARHGEF11 ARID3A ARIH1 ARMC12 ARMC7 ARMS2 ASB15 ASB2 ASB4 ASCC2 ATG4D ATOX1 ATP1A3 ATP1B2 ATP5PD ATP6V0A2 ATP6V1G2 ATPSCKMT ATR ATXN2 B3GAT2 B3GNT4 B4GALNT1 BAG4 BAG5 BATF3 BBS7 BCHE BET1 BICDL1 BIRC6 BLOC1S6 BLTP2 BLTP3A BMP8B BPNT1 BRAP BRINP2 BRSK1 BTF3 BTF3L4 BTLA C15orf40 C19orf12 C2orf68 C6orf47 CA5A CABP7 CACNG8 CAMK2G CAMKK2 CARD8 CASQ1 CATSPER3 CATSPERT CBFA2T3 CCDC144A CCDC170 CCDC82 CCDC87 CCL8 CCNA2 CCNDBP1 CCRL2 CCS CCT5 CD19 CD1D CD34 CD40 CD59 CD68 CD82 CDC14B CDC14C CDC37L1 CDH18 CDH3 CDH9 CDHR2 CDK15 CDKL3 CDX2 CEP43 CERKL CES2 CFAP184 CFAP263 CFAP57 CHD1 CHEK2 CHPF2 CHRNA6 CIAO2B CIB1 CIDEC CISD1 CKB CLDN16 CLDN8 CLEC2D CLEC3B CLIP4 CLK1 CLN8 CLPX CLVS1 CNGA1 CNIH4 CNR1 CNR2 CNRIP1 COA7 COA8 COG3 COL14A1 COL4A4 COL6A3 COL8A1 COPB2 COPG1 COPS7A COPZ1 COQ6 CPA6 CPAP CPLANE2 CPM CPN1 CPS1 CPSF3 CRHBP CRNN CRYBB3 CSNK2B CSRNP1 CTRB1 CTSC CTSF CTXND1 CUEDC1 CUX2 CWC22 CXCL8 CYGB CYLC2 CYP1B1 CYP2D7 CYP2R1 CYP39A1 CYP4F11 CYTH1 DAND5 DCAF17 DCAF4L2 DCC DCUN1D1 DDHD1 DDHD2 DDR2 DDX27 DDX31 DDX39B DDX55 DDX59 DEFA3 DEFB125 DEK DENND2A DENND5A DET1 DEUP1 DHH DHRS11 DIABLO DIPK1C DLL3 DLX3 DMBT1 DMRT3 DNAJB12 DNAJB2 DNAJC15 DPH3 DRC8 DTL DYM EBF1 EDN1 EEF1AKMT1 EFCAB12 EGLN1 EIF1B EIF2B1 EIF3D EIF4A1 EIF4EBP3 ELF5 ELMOD2 EMP1 ENPP1 ENPP3 ENTPD3 ENTPD4 ENTPD7 ENTR1 EPHA1 EREG ERICH3 ERICH5 ERP29 ERP44 ERRFI1 ERVFRD-1 ETFBKMT EVPLL EXOSC7 EXOSC8 EXOSC9 EXTL1 FAH FAM111A FAM111B FAM135B FAM162A FAM81B FANCD2 FANCD2OS FASTKD1 FASTKD5 FAT3 FAU FBLL1 FBXO3 FES FGB FGD2 FGFR1 FHAD1 FHL3 FIGNL2 FKBP5 FKBP9 FLACC1 FOLR2 FOXC1 FOXN2 FOXO3 FOXP1 FRAS1 FRMD5 FRMPD1 FSBP FURIN FUT2 G3BP1 GAB1 GABBR1 GABPB2 GAK GAPT GARNL3 GAS2L1 GAS6 GDF6 GDPGP1 GGNBP2 GGT1 GIGYF2 GINS3 GJA4 GJC2 GLIPR1 GLIS1 GLRX GLUD1 GLYCTK GMDS GNAI3 GNAT2 GNG10 GOLGA5 GOT1L1 GOT2 GPANK1 GPIHBP1 GPR107 GPR19 GPR61 GPR62 GPX6 GPX7 GRB2 GRIK5 GSTM3 GSTO1 GSTO2 GTF2H3 GTF3C4 GTPBP2 GUK1 H1-10 H1-3 H1-8 H2AC12 H3C4 H4C7 HABP4 HAO1 HAPLN4 HAPSTR1 HAS1 HAUS2 HDAC9 HDDC3 HDLBP HECA HECTD4 HGFAC HILPDA HLF HMCES HMG20B HMHB1 HNMT HNRNPC HNRNPK HOMER2 HORMAD2 HSPA4 HSPBP1 HTR2A HYLS1 IARS2 IBA57 IDH3B IFI44L IFITM10 IFITM3 IFNAR1 IFT122 IGFBP4 IGHMBP2 IGSF9B IL12RB2 IL15 IL17RB IL31 IL4 IL40 IL6 IL9 ILF3 ILRUN INPP5J INSL3 INSL5 INTS7 INVS IPMK IQCJ IQCJ-SCHIP1 IRS1 IRX1 IRX5 IRX6 ISM1 ITGA11 ITGB5 JAG2 JPT1 JRKL JUP KBTBD8 KCMF1 KCNA2 KCNC1 KCNE4 KCNJ11 KCNJ13 KCNJ15 KCNJ5 KCNK3 KCNMA1 KCNMB3 KCNT1 KCNV1 KCTD2 KDM5B KIAA0513 KIAA1549L KIF27 KIF3A KIRREL2 KLC1 KLF13 KLF2 KLHL1 KLHL24 KLHL26 KLHL36 KLHL41 KLK14 KLRB1 KLRC2 KPTN KRCC1 KRI1 KRR1 KRTAP13-1 KRTAP19-6 KTI12 KXD1 L3MBTL3 LAG3 LAMA1 LAMA4 LAMP3 LAMTOR2 LBH LCOR LCORL LDLR LEAP2 LETM2 LHX3 LIFR LILRA5 LIME1 LINGO2 LINGO3 LKAAEAR1 LMAN2 LPAR6 LPIN3 LRAT LRCH1 LRG1 LRGUK LRP12 LRRC27 LRRC28 LRRC43 LRRC52 LRRC57 LRRC71 LRRC73 LRRC75B LRRC8C LRRFIP1 LSM1 LSM10 LY6G6F LY6H LYPLA1 MAD1L1 MAFK MAL2 MAMSTR MANEA MAP7 MAP9 MAPK8 MAPK8IP2 MAPKAPK5 MARK3 MARVELD3 MASTL MCCD1 MCHR1 MDP1 MED11 MED13L MEGF9 MEP1B MEX3A MEX3D MGAT5 MICB MIF4GD MIGA2 MINDY4 MIPEP MIX23 MMP12 MMP17 MMP3 MMRN1 MNX1 MOXD1 MPG MPP4 MPV17L MROH5 MRPL49 MRPL51 MRPL55 MRPS22 MRPS23 MS4A4A MT1E MT1F MT1M MT2A MT3 MTMR3 MTRF1 MTUS1 MUCL3 MYH3 MYH6 MYH7 MYO19 MYO1C MYO6 MYOG NAA25 NACC2 NAGLU NAPG NARS2 NATD1 NAXE NBPF3 NCAM1 NCF2 NCR3 NCR3LG1 NDUFA5 NDUFV3 NEDD1 NEK3 NEK6 NEK8 NELFB NENF NFATC2IP NFKBID NFKBIL1 NFXL1 NKG7 NLRP3 NOCT NOVA1 NPBWR2 NPHS1 NPNT NPY1R NPY2R NR1I2 NRP2 NSD3 NSUN2 NT5C NT5DC2 NTN4 NTSR2 NUDT1 NUDT14 NUMBL NUP214 NUTM2B OAS2 OBSCN ODF1 OLAH OLFM2 OLFML2A OR11A1 OR1D2 OR1E1 OR2D2 OR2J3 OR2T34 OR2W1 OR3A1 OR3A2 OR3A3 OR51F1 OR52N1 OR52R1 OR5V1 OR6A2 OS9 OSBPL8 OTOA OXNAD1 P2RX6 PABPC1 PADI6 PANK3 PARK7 PARP14 PARP3 PARS2 PATE2 PAX6 PC PCDH18 PCDHA1 PCDHA10 PCDHA11 PCDHA12 PCDHA13 PCDHA2 PCDHA3 PCDHA4 PCDHA5 PCDHA6 PCDHA7 PCDHA8 PCDHA9 PCDHAC1 PCGF3 PCIF1 PCNX1 PDCD7 PDE4B PDE4C PDE8A PDIK1L PEX6 PHETA1 PHF19 PIGS PIK3CA PIK3R5 PIK3R6 PIMREG PINX1 PLA2G7 PLCG1 PLD2 PLEKHA1 PLEKHA7 PLEKHG1 PLEKHH3 PLEKHM3 PLK5 PLPP5 PMF1 PMF1-BGLAP PNPLA6 POLD1 POLQ POM121L2 POR POTEC POTEF POU2F2 PPA1 PPARGC1A PPARGC1B PPFIA4 PPIC PPM1M PPP1R14C PPP2R1A PPP3CC PPP3R2 PPP6R1 PRDM2 PRELID3A PRKCG PRNP PROCA1 PROKR2 PROX1 PRPSAP2 PRR23C PRSS54 PSG11 PSMD5 PTGR2 PTP4A3 PTPN11 PTPRE PTTG1 PUM3 PUS3 QNG1 RAB11FIP1 RAB14 RAB25 RAB32 RAB34 RAB35 RAB38 RAB3B RAB3GAP2 RAB42 RAD54B RAI1 RARB RARS1 RASSF6 RB1 RBM14 RBM14-RBM4 RBM20 RBM4 RBM4B RBMS1 RBP1 RBP2 RCC1L RECQL REEP1 RFPL2 RFWD3 RGL1 RGS12 RGS17 RGS9 RGS9BP RHBDD1 RHBDD2 RHO RHOD RIN2 RIPOR3 RLIG1 RMDN2 RMI1 RNASE2 RNASE3 RNASEH2C RNF17 RNF181 RNF182 RNF213 RNF224 RNF4 RP1 RPL14 RPL23A RPL6 RPRM RPS13 RSKR RTEL1 RUFY4 RUSC2 S1PR3 SAC3D1 SAMD3 SAXO2 SCAMP4 SCG5 SCGN SCN1A SDF2 SELENBP1 SELENOK SELENOM SEMA4B SERBP1 SETBP1 SETD3 SFSWAP SFXN1 SGCZ SH2B3 SH3BP2 SH3GL3 SH3PXD2A SH3YL1 SHC3 SHE SHLD2 SHMT2 SHOC1 SIGLEC10 SLC16A5 SLC18A2 SLC25A19 SLC25A27 SLC25A28 SLC25A29 SLC25A44 SLC25A47 SLC29A1 SLC2A11 SLC2A4RG SLC30A10 SLC30A2 SLC35A4 SLC38A9 SLC39A10 SLC44A2 SLC4A8 SLC4A9 SLC5A2 SLX9 SMARCA4 SMG7 SMIM12 SMIM43 SMOC1 SNAP23 SNN SNORC SNRPA1 SNRPC SNRPF SNX10 SNX15 SNX24 SNX8 SOX11 SOX7 SOX9 SP4 SPATA31E1 SPATA4 SPMIP6 SPRTN SPSB4 SPTBN2 SPTLC2 SPTSSA SRA1 SRD5A1 SRGAP3 SRRD SRSF3 ST18 ST6GALNAC3 STAT4 STK10 STMN3 STX7 SULT2B1 SUMO2 SUPT5H SUPT6H SV2C SYDE2 SYNGAP1 SYT8 SYVN1 SZRD1 TAAR1 TADA2B TAF1A TANGO2 TANGO6 TBC1D2B TBC1D32 TCEA1 TCF20 TCTN2 TDRD10 TEC TECTB TEDC1 TEDC2 TEKT1 TEKT4 TEKTL1 TEN1 TEX10 TFAP4 TFPI2 TGFB3 TGM4 THNSL2 THTPA TICAM2 TJAP1 TLCD1 TLR1 TLR6 TM7SF2 TMC6 TMCO1 TMCO6 TMED1 TMED7 TMED7-TICAM2 TMEM11 TMEM116 TMEM150A TMEM150B TMEM184C TMEM218 TMEM237 TMEM41B TMEM62 TMEM63B TMPRSS12 TNFAIP3 TNFRSF6B TNNT2 TOMM40L TOMM5 TOP1 TOP2A TOP2B TPCN2 TPD52L3 TRAF1 TRAFD1 TRAPPC12 TRAPPC2L TRARG1 TREM2 TRIM21 TRIM22 TRIM36 TRIM49B TRIM63 TRIM64C TRIM67 TRMT61A TRPC1 TRRAP TSEN54 TSPAN15 TSPYL5 TSSK1B TTC21A TTC21B TTLL5 TUBG1 TUBG2 TULP1 TWF2 TXNDC12 TYSND1 UBA52 UBAP1L UBE2B UBE2K UBE2L3 UBOX5 UCK2 UCP1 UFL1 UGCG UIMC1 ULBP3 ULK1 UNC45A UQCC5 USP24 USP29 USP36 USP38 USP39 UST UTP15 VAMP5 VARS2 VCAM1 VIRMA VPS33A VPS51 VTCN1 VTI1A WAC WARS1 WARS2 WDR26 WDR4 WDR48 WDR82 WDR91 WWC1 XKR8 XPO4 XRCC3 XRCC5 XTBD1 YDJC YY1 ZBED5 ZBED8 ZBTB46 ZCCHC10 ZCWPW2 ZDHHC14 ZDHHC3 ZFHX2 ZFHX3 ZFPL1 ZFR ZFYVE9 ZGPAT ZHX3 ZKSCAN2 ZNF106 ZNF107 ZNF282 ZNF32 ZNF460 ZNF518B ZNF532 ZNF555 ZNF613 ZNF619 ZNF621 ZNF683 ZNF691 ZNF705D ZNF729 ZNFX1 ZNHIT2 ZSCAN21 ZSWIM2 ZYX
